Paper: PMC12292588
Source: Rummagene, which extracts columns of genes from supplementary tables. Genes are given as human symbols even where the study used another organism, and not in the table's order.

Column: biology-14-00848.nxml-Table_1-Gene_Symbols
Genes (12): ADIPOQ, DGAT1, FASN, FN1, IL6, LEP, LIPE, LOX, PPARG, TGFB1, TIMP2, TNF

Column: biology-14-00848.nxml-Table_2-Upregulated_Genes_IMAT_vs_SCAT
Genes (19): ACTA1, ACTN3, ADTRP, ATP2A1, BAIAP2L1, CKM, KRT38, LASP1, MB, MLC1, MYL1, MYL11, PYGM, SCRT1, SLC25A35, SYN2, TNNC2, TTN, XPNPEP2

Column: biology-14-00848.nxml-Table_3-Unnamed_0
Genes (17): ABO, ACTA1, ACTN3, ATP2A1, CASQ1, CKM, CRYBG1, KRT38, MB, MYL11, PRKAR2B, PYGM, SCRT1, SYN2, TDRKH, TNNC2, TTN

Column: biology-14-00848.nxml-Table_4-Upregulated_Genes_VIAT_vs_SCAT
Genes (19): ANGPTL5, CDH16, DSG2, DSP, EN1, FRAS1, HOXC10, HOXC9, HOXD8, INSC, MAB21L1, MYBPC1, MYH8, NKX3-2, PAX3, SLIT2, UCP3, ZIC1, ZIC4
